Paper: PMC13555540
Gene lists read by software from the paper's tables and supplementary files (Rummagene). Names were converted to human gene symbols, whatever the organism studied; row order is not kept.

Column: mmc1.pdf-1-Antibodies; mmc3.pdf-10-Antibodies
Genes (6): CD4, CD44, CD8A, CD69, SDC1, SELL
